Paper: PMC11151506
Source: Rummagene, which extracts columns of genes from supplementary tables. Genes are given as human symbols even where the study used another organism, and not in the table's order.

Column: 12864_2024_10463_MOESM1_ESM.xls-Table_S6-Unnamed_4
Genes (260): AADAC, ABL2, ACADM, ADCYAP1, ALDH18A1, ALDH7A1, ALK, ANGEL2, ANKRD17, ARFGEF2, ARHGAP19, ARRB1, ATP2B2, ATP6V1B2, ATP8B1, AXDND1, BAZ1A, BBX, BCAR3, BCLAF1, CA10, CALN1, CAPZB, CBLB, CCBE1, CCDC175, CCDC34, CCDC80, CCT8L2, CD200R1L, CD244, CD44, CD48, CDC73, CDH13, CDHR3, CELF4, CELSR1, CENPF, CEP112, CEP350, CFL2, CLASP1, CNTFR, COLEC12, CPQ, CTBP2, CYB5A, CYP39A1, DET1, DMXL1, DNAH14, DNTTIP2, DOCK5, DPPA2, DYM, EAPP, EBF3, EIF4G3, ENPP6, EPB41L4B, EPB41L5, ERMARD, ESRRG, FAM110B, FAM120B, FAM20B, FAM53A, FAT1, FBXO15, FBXO5, FER, FGF14, FHIP1A, FSD1L, FTMT, GAS2, GATB, GDPD5, GINS4, GKAP1, GLRX3, GOLGA4, GOLGA7, GOLM1, GPAT4, GPATCH2L, GPR83, GRAMD2B, GRIN2A, GTF2E2, GTPBP8, HDHD2, HELT, HNRNPU, HSPG2, IER5L, IFT74, IL6, INHBB, INO80C, IQCM, IRS2, KANK4, KCNAB1, KCNE3, KCNJ3, KIF1B, KIF26B, LCOR, LDLRAD4, LGI2, LOXL4, LRP2, LRRFIP1, LRRFIP2, LZTS1, MACF1, MAML3, MAP6, MBD5, MBNL1, MED13L, MEGF10, MRAP2, MSH4, MTHFD1L, MTX2, MVB12B, NAA35, NALF1, NCF2, NEGR1, NELL1, NMNAT2, NOSTRIN, NR6A1, OR13C3, OR13C8, OR13F1, OR4A15, OTUD4, PAMR1, PBX3, PCOLCE2, PDE4DIP, PDE9A, PDLIM3, PERP, PHF2, PHLDB2, PHTF2, PI4K2B, PIAS2, PIK3AP1, PLAA, PLEKHG1, PNRC1, PPP2R5A, PPP2R5C, PRAG1, PRDM13, PRIMA1, PRKCA, PRMT3, PROK1, PRR16, PTBP3, PTPN3, RAB11FIP2, RAD23B, RAMP1, RAP1A, RAP2B, RASAL2, RBBP8, RBMXL2, RBPMS, RCOR1, RD3, RERE, RGS7, RIMS2, RNF150, RNGTT, RPS6KC1, RRS1, RSBN1L, RSPH4A, SASH1, SEPSECS, SETBP1, SLAMF1, SLAMF7, SLC14A2, SLC18A1, SLC1A2, SLC25A21, SLC44A5, SLC45A1, SLIT1, SMAD7, SMC2, SMG7, SMOC2, SMYD3, SNX6, SPATA18, SPHKAP, SPTSSA, SRSF12, ST8SIA1, STOX2, STX3, SUCNR1, SYT9, TAB2, TAFA5, TAS2R7, TDRD5, TECPR2, TENM2, TEX15, TFCP2L1, THBS2, THEMIS, TIAM2, TMEM229B, TMIGD3, TMTC4, TOX3, TP53BP2, TRAF5, TSN, TTLL5, TYR, UBQLN1, UBXN2B, UCHL5, UNC79, UST, UXS1, VASH2, WDR27, WDR4, WLS, XKR4, YBX3, YPEL5, ZBTB7C, ZC3H12D, ZCCHC4, ZFYVE26, ZNF169, ZNF462, ZNF532, ZNF608, ZNF618, ZNF648, ZRANB1

Column: 12864_2024_10463_MOESM1_ESM.xls-Table_S7-Unnamed_7
Genes (9): CCL27, CD48, FGFR3, GALT, IL11RA, ITGA9, RPP25L, SLAMF1, TBP

Column: 12864_2024_10463_MOESM1_ESM.xls-Table_S8-Unnamed_7
Genes (27): ARID3C, BBX, CALN1, CCL27, CD48, CNTFR, DCTN3, EPB41L5, FGFR3, GKAP1, GOLGA4, ITGA9, KIF27, LDLRAD4, LETM1, LRRFIP2, LY9, NR6A1, RERE, RPP25L, SIGMAR1, SLAMF1, SLBP, SLC25A21, TACC3, TBP, TMEM129

Column: 12864_2024_10463_MOESM1_ESM.xls-Table_S11-Unnamed_7
Genes (41): ALK, APH1B, ATG7, CA12, CDC45, CNTNAP2, COXFA4L2, CRTC1, CTNNA3, ETNK2, EYA1, FHIT, GABRB1, GBA3, GCNT1, GPHN, GRM8, HS3ST5, HSD17B6, IDI1, ITGA7, ITPR2, KCNMB3, MCCC1, MFN1, MICALL2, NARS2, NKX2-2, OR52N2, PFKL, PIGH, PRIM1, PTGES3, REN, RFK, SCN5A, SCTR, SHMT2, SMARCA2, TP63, VAV1
